Paper: PMC7780220
Gene lists read by software from the paper's tables and supplementary files (Rummagene). Names were converted to human gene symbols, whatever the organism studied; row order is not kept.

Column: 12943_2020_1301_MOESM8_ESM.xlsx-Fig_3A_RNA-seq_DEGs-Summary_701_LPS-induced_DEGs_361_THZ1-sensitive_DEGs_in_blue_of_macrophages
Caption: a wide inflammatory inhibition compared with cells that were exposed to LPS (Fig. 1c, **Supplementary Table**)  Additional file 8. Supplementary Table. Lists of genes related to RNA-seq, RNA Pol II ChIP-seq and H3K27ac ChIP-seq
Genes (697): XYLT1, APOBEC3D, CCDC102B, EPHB2, TBC1D10C, ZNF219, ASCL2, SERPING1, PDE4B, PNPLA3, CD38, ARHGEF10L, SRGAP2, HERC6, CXCL1, GIMAP8, SLC9A9, C5, APOL6, TRAFD1, XRN1, ATP23, CCND2, SAMSN1, PPA1, FAM111B, GBP5, APOL1, B4GAT1, NEDD9, NHERF2, PKD1L1, HSH2D, LIMD2, IL1RN, LYSMD2, NOXA1, DIXDC1, SLCO4C1, FNBP1L, GPT2, ADAM19, FOXO1, ATF5, LRRC3, STAP1, CSRNP1, IL4I1, MED20, SP140, MMD, RNF19B, CMTR1, PGM2L1, RPA1, ELMO1, CYGB, PDGFC, BICDL1, LAD1, NUDT7, RAP1GAP, HES4, STOML1, PSMA6, AIM2, GTPBP1, TGFBR1, CYREN, GIMAP2, ABAT, ZCCHC24, CASS4, TNFAIP6, ZBED3, B3GLCT, SPAG1, IFIT5, PLA1A, M1AP, TMCC2, IFTAP, RNF213, RADX, ISM1, CXCL3, XKR3, LOC102724594, CHST13, GNG7, FAM131B, ETV7, TAP1, TK1, NINJ1, TLR7, CD80, ADRA2B, DCLK2, AKAP5, DLG4, DDX60L, JADE2, OAS3, MARCKS, TMEM117, MT1H, TIMP3, STK26, SYPL2, RTCB, CYSLTR1, MAF, TNF, SAMD9, CALHM6, TMEM52, DYNLT1, RARRES1, WIPF3, PDK2, PRF1, CAMK2B, EPSTI1, ANXA9, CCL3L3, CAMK1, ENDOD1, SLC4A11, CPEB1, NT5C3A, CCDC106, CEP170B, PSTPIP2, IL23A, PLCG1, SP110, ZNF670, TMT1A, IRAG2, PKIG, IFIT3, VAMP5, PCNA, AMIGO1, ATP10A, KCNA2, DBN1, TBC1D4, LAP3, IFI35, MICB, PPM1K, HLA-DOB, APOBEC3F, BTD, RDH10, REC8, OVOL1, ABTB2, YPEL3, RCN1, ZNF367, CHD4, NRCAM, PLAAT4, RSAD2, IDO1, PARP10, SOCS1, LAYN, SDS, ZNF516, PHACTR1, MTARC1, FA2H, PARP9, NIBAN1, CEBPD, KIAA0040, MPP7, ITGB8, P2RY13, CCL8, MYO1G, GADD45B, SLC43A3, AK1, TRIM5, DDX60, ZNF677, CMPK2, CXCL8, MEFV, P2RX7, GZMB, ADD3, HIVEP2, PLSCR1, SEMA3C, SERPINE2, SMTNL1, TRIM32, MAP6D1, PTGS2, INHBA, RHCG, SLAMF1, PDCD4, IFITM1, IGSF8, KCNF1, ZNF395, APOO, NUMBL, PML, GPER1, GCNT4, KLHL32, NDP, RTP4, CCL4, VAV3, AICDA, SKIL, HSPA1A, OSGEPL1, ALDH1L2, TRIM22, ZBTB46, CXCL9, PHF11, ACOD1, DDT, MEGF9, PANX1, TPM2, TMEM170B, BAALC, IL15, NAMPT, HIRA, FGFR1, STAT2, TCF19, SLC35D4, HSD11B1, SLFN12, VSTM2L, RCSD1, CCDC88C, LYRM4, SP100, BMP6, SPATA12, LYN, MYOZ1, TNFSF15, UBE2L6, HILPDA, SLC19A1, SEMA4D, SOCS3, RAB40B, TNIP1, OGFRL1, LGR4, PSME2, PPP1R13B, CAPN5, RAB33A, HES6, CMTM8, SIT1, BCL2L12, DEPDC7, CCL3, BLZF1, DHRS11, RAB23, STAC2, ZHX2, SLA, FDXR, APOBEC3G, CCR7, RGL3, BCAR3, RASL11B, TCF4, ABCC5, CTDSPL, MX2, TNFRSF10C, TIFAB, NHERF1, CXCL11, CDC6, HLTF, RIGI, UCHL3, PLS1, TNFSF13B, MPZ, TDRD7, FAM81A, CLSTN3, IL7, DENND11, SGPP2, TRIM31, TRIM14, IFI44L, MCM2, CAMK1D, RUBCN, MT1M, CCL23, RGS2, MCOLN2, MARCKSL1, USP49, SCN1B, CCL15, UNC93B1, LRGUK, HCAR3, MEX3D, ITGB7, SLC6A7, DBP, GP1BA, MYO6, DOCK4, MEX3B, PYGL, CD40, FOXRED2, IFITM3, JAK2, GBP4, STXBP1, IL7R, CORO1A, PELI3, FITM2, UBE2T, ARHGAP27, PITX1, RHOBTB1, GUCY1A1, TMEM268, CLEC4A, GIMAP1, PCARE, BRIP1, SCIMP, TMEM255A, AKAP7, ISG15, CMKLR1, SCAMP5, GPC3, SPTBN2, NT5DC2, WDR62, ELF4, BATF, FGFRL1, TMEM191B, MBNL3, BATF2, GLYCTK, SFXN2, NR4A3, ERCC2, GMPR, AXL, DTX3L, YPEL4, SLAMF7, SLC43A2, SERPINB9, MX1, ZSCAN21, WDR76, HELZ2, NMRK2, TMEM156, OAS1, CCL5, TSPAN17, ANGPT4, ACAT2, MCM7, TAGAP, CYFIP2, ADGRG2, FOS, PNPT1, CLEC10A, CCL4L2, IGF1R, GBP3, TNFAIP2, AMDHD1, SLC1A2, SRGAP2C, ZBP1, APOL3, MAP1A, RBM4B, FHL1, HPGD, IL10RA, TYMP, CCL18, EPHB6, STAT4, SLC25A29, IL21R, IRF7, TNFRSF18, CAMK2G, RAB3D, ALCAM, E2F1, TRIM54, B4GALT1, PPM1L, CCNA1, SIGLEC1, ARHGEF9, PSMB9, ENPP2, LTB, DHX58, LAMB3, IL27RA, PHLPP1, SYP, FBXO6, NECTIN1, ZMYM3, OAS2, SSX2IP, IL27, NIPSNAP1, KLHL30, TNIP3, WARS1, SLC46A3, CCNG2, NIPAL4, SLFN11, SWSAP1, THAP8, GPR34, CD300LB, SHMT1, MTMR1, FOXO4, FAM117A, CYP7B1, IL15RA, CCL7, SDHAF3, GPR132, ASB1, IMPA2, ATP1B2, DAPL1, NFIX, GPAM, GBP2, ADA, CLEC4D, VWCE, IL12B, OCSTAMP, PHOSPHO1, BAZ1A, CCL1, EIF4EBP1, IFI44, APOBEC3A, ASRGL1, EEF1E1, CD180, HS6ST1, SDC1, CSGALNACT1, ATP8A1, WTAP, CIITA, PPIP5K1, COXFA4L3, CCR5, TMEM236, MRTFB, CD70, ABCB9, PODXL, SYTL1, SGMS2, GYPC, OASL, RAP2C, SECTM1, ARMC9, CCL20, REEP1, FCHO1, SSB, BCORL1, HSPBAP1, DLX3, MCM6, KDR, IRF1, ORAI2, GIMAP7, DSCC1, MAFB, EBI3, IL6, IFIT1, CD1C, HSD17B8, SAMD9L, HERC5, CGAS, SLFN5, APOL4, SLC16A10, CDC42EP2, DYNLT4, OPRL1, TFPI2, DENND5A, GIMAP6, GINS2, TNFRSF9, PIK3C2B, NT5M, ARL3, NMI, KLRB1, ISG20, CXCL10, LIF, TRIM25, STAU2, VCL, TAP2, SLC25A27, BTG1, IL1A, EIF2AK2, PRAG1, CCDC85B, TMEM106A, CLEC7A, HSPG2, LHFPL6, OTOF, HIVEP3, AFAP1L1, FGD2, TACSTD2, NFATC2, KPTN, CALCOCO1, HMOX1, REEP6, SLC38A1, IFI6, IFIT2, LGALS3BP, TMEM131L, ZC2HC1A, MT2A, GBP1, TRIM26, NUB1, ZP3, HS3ST3B1, TMEM151A, CEMIP2, OCEL1, PDGFRL, JAK3, CD274, DCUN1D4, HCAR2, TMEM71, TRAF3IP3, LAMP3, TMEM97, PKP4, UCP3, SHFL, MSH2, RNF125, ENC1, USP18, TOR1B, TNFRSF10D, SAC3D1, NISCH, SLC39A10, IL1B, THADA, IL1R1, LILRB1, HESX1, ATP9A, ASS1, MVB12B, PFKFB2, STAT1, ZC3H12A, DNAAF1, SIGIRR, TXLNB, STX11, TMEM14A, SPATC1L, PYCARD, ELOVL7, TDRD9, DAAM1, MACC1, FAM124A, NDRG2, TMEM121B, PHACTR4, MXI1, INKA1, GPATCH11, CNP, PAQR5, NEURL3, TGFBR2, CKB, SLC30A3, C1orf115, ANKRD63, RPL39L, FPR2, SLC25A28, SORBS1, B4GALT5, PARP14, NECTIN2, SH2D3C, CCL2, CLIP2, POLD1, PPP3CA, HAPLN3, XAF1, IFIH1, CALHM1, IFI27, MTURN, CD14, SLC45A3, LCNL1, GCH1, ME1, CD44, TMEM132A, LYRM7, IGFBP4, NCF1, ETS2, MYCL, B3GNT7, ACOX2, TLDC2, RIPOR2, THYN1, ETNK2, GATM, G0S2, TNFSF10, JAML, ITGA3, TXNRD3, SLITRK4, NLRC5, AKR7A3, ARHGEF17, FAM43A, RNF128, RGS18

Column: 12943_2020_1301_MOESM8_ESM.xlsx-Fig_3A_RNA-seq_DEGs-Unnamed_1
Genes (698): SLC25A29, HLA-DOB, MPZ, ANKRD63, TCF4, TAP2, INHBA, CCL20, MAP6D1, IFI27, HILPDA, SAC3D1, GCNT4, CD180, AKR7A3, MT1H, LTB, BCAR3, B3GLCT, SLC43A3, IFI44L, TNIP3, PHLPP1, SORBS1, FAM111B, NIPSNAP1, CLIP2, RNF19B, NEURL3, LAMB3, CALHM1, LRGUK, TBC1D4, SYTL1, VAMP5, SAMD9, CMTM8, ATP9A, CSRNP1, TPM2, PRAG1, IFIT2, OPRL1, TMEM71, MICB, NAMPT, SLAMF1, CXCL11, ABCB9, DLG4, PSMB9, SDC1, TMEM106A, ZC3H12A, HSPA1A, SERPING1, SMTNL1, KIAA0040, ELMO1, STAT4, USP49, ENC1, CCR5, GIMAP2, YPEL4, XKR3, APOBEC3A, NT5DC2, SDS, DTX3L, CCL15, CMTR1, RIPOR2, MYO6, DEPDC7, PPA1, FOXO4, ERCC2, CCL4, SLC35D4, ISG15, JAML, SLA, SCN1B, BCORL1, PHACTR4, DCLK2, PDGFC, SLC6A7, HS6ST1, PAQR5, TRIM54, RNF128, GBP2, COXFA4L3, OSGEPL1, B4GAT1, ASRGL1, STAC2, NIPAL4, PYCARD, IL27RA, DOCK4, MAF, LAP3, IL12B, CCL3L3, GIMAP1, ATP1B2, PLA1A, CCDC106, SECTM1, CD70, RTP4, CD14, THYN1, VAV3, PNPLA3, TNFSF15, BTD, CAMK1, GUCY1A1, XAF1, CXCL8, DAPL1, RCSD1, MYO1G, ZNF677, HESX1, LYRM7, CEBPD, B4GALT1, SPAG1, IL1B, IFI35, REC8, GZMB, RGS2, REEP1, CEMIP2, GPAM, IFIH1, ALDH1L2, LIF, SYP, CXCL9, TNFSF10, RHCG, MARCKS, JAK2, KLHL32, UNC93B1, NEDD9, BAALC, SPATA12, HLTF, PDGFRL, TNFRSF18, TMEM156, PARP14, RAB3D, MYOZ1, HERC6, IFIT3, THAP8, BMP6, LYN, DENND11, IFI44, NUMBL, ZMYM3, GPT2, ARMC9, TRIM22, APOBEC3G, MSH2, AXL, PITX1, TRIM14, SLC46A3, SDHAF3, RADX, PPP3CA, PARP9, DCUN1D4, NMI, FGD2, GINS2, FPR2, RHOBTB1, CD80, NMRK2, ITGB8, HES4, GIMAP8, CALHM6, TYMP, ELOVL7, TBC1D10C, OAS2, SLC43A2, SSB, ETNK2, TGFBR1, FA2H, FAM131B, IMPA2, SP100, ATP10A, HAPLN3, CKB, AK1, ABTB2, FHL1, SLC45A3, CCL4L1, DYNLT4, PSTPIP2, CMKLR1, B4GALT5, OCSTAMP, ZNF670, CD38, TMEM191B, GIMAP7, MVB12B, FNBP1L, MT1M, CDC6, CD300LB, TNIP1, YPEL3, ENPP2, EIF4EBP1, ETS2, HMOX1, CLEC4A, KDR, BTG1, MX1, IL21R, PLCG1, SIGIRR, IL1A, NUB1, PDK2, GMPR, SKIL, PKP4, NDP, HES6, NFIX, EIF2AK2, ASCL2, PTGS2, ZNF395, TRIM26, IFI6, FBXO6, ASB1, TRIM5, DHRS11, ELF4, ADAM19, SFXN2, NISCH, SLC25A27, E2F1, TGFBR2, RASL11B, P2RX7, LYSMD2, MX2, RAB40B, MAP1A, OGFRL1, IL27, ZSCAN21, ALCAM, IRF7, CCL3, CSGALNACT1, SIGLEC1, APOL1, C5, B3GNT7, NECTIN2, NHERF1, IL7, OASL, U2AF1, CLEC4D, TNF, UBE2L6, ACOX2, FITM2, MMD, JAK3, LGALS3BP, IFITM1, ZBED3, CAMK2B, MEX3B, NRCAM, SOD2, CHD4, CEP170B, PNPT1, TMEM236, RUBCN, SLC1A2, ZCCHC24, CALCOCO1, ARHGEF10L, CCL2, CYP7B1, SH2D3C, CGAS, ARL3, DNAAF1, DHX58, LIMD2, NCF1, CMPK2, MACC1, CPEB1, DLX3, HELZ2, MYCL, CCDC85B, DIXDC1, IL1R1, NHERF2, GBP3, SLC19A1, SOCS1, CCL5, ZP3, CXCL1, RAB23, RARRES1, TMEM170B, GBP1, MEGF9, TMEM268, RPL39L, NUDT7, CORO1A, CCL18, HSD17B8, RGS18, OCEL1, APOBEC3D, TRAFD1, GP1BA, GBP4, DBP, G0S2, SRGAP2, GPR132, FOXO1, PSME2, ATP23, TSPAN17, AKAP7, TFPI2, TMEM151A, GPATCH11, SLC9A9, LHFPL6, KPTN, JADE2, ANGPT4, BATF2, GPR34, SLAMF7, DENND5A, ITGB7, SLC4A11, PLSCR1, GLYCTK, CIITA, ZBP1, APOL4, FCHO1, ORAI2, ARHGEF9, FAM43A, RDH10, TMEM255A, ADD3, IFTAP, PHF11, RAB33A, VWCE, UBE2T, RCN1, PSMA6, EPHB2, BATF, ISM1, PFKFB2, TNFRSF10C, PCNA, CYREN, SAMSN1, PHOSPHO1, AICDA, IL6, CCL8, OTOF, IL15, XRN1, MCM7, DBN1, SLFN5, LAMP3, TNFRSF9, ME1, MBNL3, ENDOD1, PPM1L, GCH1, TRIM25, SLCO4C1, IRF1, WARS1, LYRM4, HPGD, CCND2, TNFRSF10D, TMEM131L, GIMAP6, PANX1, CCDC88C, FAM81A, TNFSF13B, BICDL1, NIBAN1, OVOL1, SIT1, PPIP5K1, STOML1, PYGL, SLFN11, THADA, ETV7, P2RY13, MAFB, SCAMP5, CLEC10A, TRAF3IP3, GYPC, IFIT5, CAPN5, ZNF516, PKIG, NT5M, NINJ1, ABCC5, HCAR3, IL4I1, DYNLT1, RAP2C, ZBTB46, REEP6, BLZF1, WDR76, MCOLN2, LAYN, TACSTD2, TMEM97, STK26, GBP5, ASS1, UCP3, IRAG2, IL7R, DDX60, STXBP1, ATP8A1, IL1RN, EPSTI1, SLC30A3, CCL7, IGFBP4, AIM2, SGPP2, PCARE, ACAT2, CD1C, VSTM2L, NECTIN1, TAP1, MPP7, HIVEP3, CHN2, IGF1R, PLAAT4, TK1, LCNL1, AMIGO1, MED20, TDRD7, CNP, HIRA, APOBEC3F, RPA1, LAD1, SLFN12, TRIM31, PKD1L1, SPATC1L, USP18, CHST13, CAMK2G, ZC2HC1A, PDE4B, EBI3, STAT1, ARHGAP27, SEMA4D, PIK3C2B, XYLT1, NT5C3A, PHACTR1, SYPL2, SP110, CD40, BAZ1A, STX11, STAT2, GPC3, PARP10, CTDSPL, TXLNB, RSAD2, STAP1, TLR7, HIVEP2, TMEM121B, RNF213, SLC25A28, CD44, ADGRG2, FAM117A, CD274, FGFRL1, CYFIP2, SEMA3C, STAU2, TNFAIP2, PODXL, CDC42EP2, DDT, ZNF367, PDCD4, KCNF1, DAAM1, TLDC2, SLC39A10, CXCL3, NLRC5, GTPBP1, TXNRD3, SAMD9L, CLSTN3, ARHGEF17, TNFAIP6, HSH2D, TMCC2, ACOD1, BCL2L12, LILRB1, IDO1, LRRC3, SLC38A1, MTMR1, WTAP, ZHX2, PLS1, PPM1K, RIGI, NOXA1, FOS, APOL6, MCM6, TIMP3, FAM124A, RGL3, MARCKSL1, DDX60L, RTCB, GADD45B, SHMT1, FGFR1, TMEM132A, IL23A, HSPG2, CCNA1, TOR1B, TMEM117, CLEC7A, KLHL30, CCNG2, CASS4, POLD1, SWSAP1, SOCS3, APOO, CAMK1D, TMEM52, PML, PRF1, SLC16A10, OAS1, GATM, IGSF8, IL15RA, TIFAB, MCM2, GNG7, CXCL10, NFATC2, ADRA2B, ITGA3, CCR7, ISG20, HERC5, SERPINB9, CCL23, FOXRED2, AKAP5, RBM4B, ADA, SERPINE2, HSPBAP1, SCIMP, BRIP1, SPTBN2, CCL1, KLRB1, IFIT1, LGR4, PGM2L1, TMEM14A, NDRG2, EEF1E1, PELI3, FDXR, SLITRK4, CCDC102B, IL10RA, ATF5, WDR62, PPP1R13B, OAS3, MTURN, ZNF219, GPER1, ANXA9, C1orf115, WIPF3, KCNA2, UCHL3, VCL, HSD11B1, MEX3D, MRTFB, AMDHD1, RAP1GAP, MT2A, SRGAP2C, SHFL, TMT1A, RNF125, TRIM32, IFITM3, TCF19, TDRD9, SP140, SGMS2, EPHB6, MEFV, M1AP, ABAT, CYGB, APOL3, INKA1, TAGAP, HS3ST3B1, SSX2IP, MXI1, CYSLTR1, HCAR2, NR4A3, DSCC1, AFAP1L1

Column: 12943_2020_1301_MOESM8_ESM.xlsx-Fig_3A_RNA-seq_DEGs-Unnamed_3
Genes (698): TMEM255A, ASS1, LRGUK, IFI6, APOL4, ZNF677, PANX1, AICDA, FOXO1, SMTNL1, OAS2, NR4A3, ETV7, SAMD9L, BMP6, GUCY1A1, ITGA3, CXCL1, MEGF9, GPC3, CYREN, CEMIP2, ARMC9, MMD, SERPINB9, RAB40B, GNG7, BATF, MTURN, CCNG2, HAPLN3, UBE2L6, FGD2, GIMAP8, ANGPT4, RAP2C, IDO1, ADGRG2, PDCD4, B4GALT5, FAM117A, FITM2, CMTM8, DYNLT4, SDC1, HERC5, IFIH1, TLR7, IL1B, HSPBAP1, HSPG2, IFTAP, ZC3H12A, ISG20, PRF1, AMIGO1, CALHM6, IL1RN, TDRD7, LHFPL6, STAT2, NLRC5, TGFBR1, ASCL2, GP1BA, PYCARD, HES6, SWSAP1, ITGB7, SOCS1, WARS1, DDX60L, MEX3B, SAMD9, CEBPD, U2AF1, DCUN1D4, STAP1, TMEM106A, KLHL30, PELI3, RTCB, IL7R, CALCOCO1, TPM2, HIRA, SLC39A10, IFI44, CPEB1, CCL23, HMOX1, HIVEP3, TRIM31, TOR1B, ZC2HC1A, C1orf115, ZP3, RIGI, PPIP5K1, CAMK2B, ME1, CMKLR1, MAF, HS3ST3B1, CHD4, NT5M, ZCCHC24, KDR, MED20, LAMB3, ARHGEF17, IRAG2, IL6, UBE2T, AIM2, EPSTI1, IFIT5, KIAA0040, GBP4, PHACTR4, NUDT7, CYP7B1, CCR7, MEFV, XYLT1, SYPL2, SPATC1L, CLEC4D, DLG4, MICB, DOCK4, IL7, PKD1L1, CAMK1D, TRAF3IP3, ATP10A, CCL3L3, SLC38A1, TMEM132A, SLC9A9, IRF7, SRGAP2, DYNLT1, ADRA2B, MX2, SOCS3, TNFRSF10D, KLHL32, PSME2, FGFR1, TDRD9, GPR34, LAYN, CD38, SYTL1, CEP170B, ELMO1, PODXL, SFXN2, FAM43A, XAF1, SLAMF1, TMEM97, NAMPT, SPAG1, GIMAP1, HSPA1A, PHLPP1, SLC45A3, DBN1, CD44, ZBED3, ARHGEF9, POLD1, CCL4, ANXA9, B4GAT1, NT5C3A, RARRES1, SLAMF7, ORAI2, IFI44L, SLCO4C1, ITGB8, SLC6A7, PDE4B, TNFSF15, SIGLEC1, INHBA, FDXR, DDT, CLEC10A, ABCC5, RAB3D, HILPDA, IGF1R, RNF19B, EEF1E1, MPP7, SGMS2, TNFAIP6, TNIP3, NUMBL, TXLNB, SLFN12, CCL20, RADX, TMEM52, ACOD1, SOD2, HSD11B1, GPAM, CCL8, GINS2, IFIT2, APOL6, P2RY13, TMEM156, EPHB2, ZNF516, SLFN5, NCF1, SLITRK4, RNF128, ZNF367, BCAR3, TK1, DSCC1, GPER1, ZMYM3, MCM7, TFPI2, FA2H, CKB, PITX1, OCSTAMP, NINJ1, NOXA1, APOBEC3G, CCDC102B, RGS2, LAMP3, HLTF, JADE2, PLCG1, HCAR2, CYSLTR1, IMPA2, CHST13, ACOX2, OVOL1, NDP, LAP3, NMRK2, SAMSN1, BTD, AFAP1L1, TMEM121B, HIVEP2, CSGALNACT1, NMI, NECTIN1, PPM1K, TAGAP, GPR132, ZNF670, HERC6, ANKRD63, PLS1, PPM1L, USP49, IRF1, IFITM1, DNAAF1, MAP6D1, NISCH, CD300LB, TCF19, ARHGAP27, FAM131B, NEURL3, FCHO1, THAP8, GBP2, B3GNT7, BATF2, CGAS, CCL5, JAK2, ATP9A, GBP1, CXCL10, RNF125, CXCL3, TMT1A, TMCC2, TNFRSF9, PTGS2, CAMK2G, CYFIP2, IL1R1, STAC2, CLIP2, SP100, GIMAP2, PDK2, TRIM5, SP110, MT1M, ENDOD1, CORO1A, CD14, SDS, EIF4EBP1, RUBCN, TMEM236, NFIX, FOXO4, TRIM32, B4GALT1, TMEM71, GCNT4, ZBP1, MYO6, JAML, REEP6, CCL4L1, SLC19A1, CIITA, SKIL, SCAMP5, CCL2, NHERF1, RHOBTB1, LYRM4, AKR7A3, CAPN5, ASB1, ZNF395, SEMA4D, SHMT1, CAMK1, PCARE, TNFSF13B, IL21R, IL27, GLYCTK, WDR62, PNPT1, IL12B, CLSTN3, ENPP2, LGR4, LYN, B3GLCT, NIPSNAP1, PAQR5, KLRB1, ARHGEF10L, TYMP, SH2D3C, STOML1, TMEM191B, DDX60, TMEM268, IGFBP4, C5, CCND2, NUB1, STX11, KCNF1, STAT4, DHRS11, SGPP2, SLA, ZBTB46, RHCG, MVB12B, ADA, FNBP1L, GIMAP7, GBP5, IFIT3, PSMB9, DLX3, MT2A, SP140, GCH1, SLC43A2, SSB, CMTR1, MPZ, BAALC, CLEC7A, TBC1D10C, ATP23, CASS4, TMEM117, TMEM170B, FAM124A, ZSCAN21, TNFAIP2, PHACTR1, ATF5, LYRM7, PLSCR1, LAD1, MYOZ1, ARL3, RNF213, RBM4B, ERCC2, WIPF3, SLC16A10, APOL1, AK1, CCL3, BCL2L12, PSTPIP2, BAZ1A, SLC25A29, ABAT, MYCL, NFATC2, TRIM14, IL27RA, SERPINE2, ELOVL7, TNIP1, RCSD1, IL4I1, LYSMD2, PKP4, UCHL3, SIT1, CD40, ENC1, KCNA2, FBXO6, M1AP, ABCB9, NHERF2, GATM, ZNF219, IL10RA, TAP1, RTP4, YPEL4, CXCL9, BTG1, TRIM25, LIF, MTMR1, TCF4, ALCAM, IFI35, INKA1, SYP, XKR3, SIGIRR, ACAT2, THYN1, DBP, ALDH1L2, DHX58, YPEL3, BLZF1, ETS2, ATP8A1, NDRG2, FOS, VWCE, ISG15, BCORL1, VAMP5, AXL, AKAP5, SLC35D4, TMEM14A, IFIT1, RPL39L, XRN1, EPHB6, IL23A, MAP1A, SERPING1, ADD3, UNC93B1, PDGFC, JAK3, CYGB, ETNK2, GZMB, GPT2, SLC25A27, THADA, PHF11, CCL18, SLC1A2, OSGEPL1, CDC42EP2, CTDSPL, IL15, E2F1, PHOSPHO1, IGSF8, STAT1, MYO1G, TRIM54, IFITM3, MARCKS, SLC4A11, CSRNP1, DCLK2, TXNRD3, MTARC1, VSTM2L, COXFA4L3, DIXDC1, SRGAP2C, MSH2, CCDC85B, SAC3D1, DAPL1, GBP3, CNP, VAV3, FHL1, RASL11B, RSAD2, CD70, SLC46A3, RAP1GAP, CCL15, AMDHD1, SLC43A3, TNFRSF18, HESX1, PNPLA3, MCM6, BRIP1, TRIM22, KPTN, GIMAP6, HSH2D, RPA1, USP18, PLA1A, WTAP, NECTIN2, ASRGL1, CD1C, CD180, EIF2AK2, DEPDC7, NRCAM, EBI3, SHFL, WDR76, P2RX7, HSD17B8, REC8, SLFN11, IFI27, ABTB2, RIPOR2, UCP3, PDGFRL, PIK3C2B, RGL3, MCM2, TIMP3, MT1H, APOBEC3F, FAM111B, LTB, DENND11, MARCKSL1, NEDD9, OTOF, LILRB1, TAP2, CXCL8, DAAM1, CDC6, TRIM26, MBNL3, PFKFB2, HS6ST1, HCAR3, OGFRL1, GTPBP1, PKIG, MX1, ELF4, APOBEC3D, RAB23, CLEC4A, STXBP1, SCIMP, PPA1, CCR5, RCN1, SECTM1, PSMA6, TACSTD2, CHN2, NIBAN1, RAB33A, MEX3D, SPATA12, TIFAB, REEP1, NIPAL4, SLC30A3, STK26, SORBS1, HES4, PGM2L1, STAU2, ADAM19, AKAP7, FGFRL1, RDH10, TSPAN17, IL1A, OAS3, TLDC2, OASL, PARP14, MAFB, OCEL1, CXCL11, TMEM131L, TMEM151A, MACC1, APOO, CCNA1, PCNA, SLC25A28, PYGL, PARP10, CMPK2, CD80, GMPR, PPP1R13B, SCN1B, GYPC, OPRL1, SPTBN2, HPGD, TNFRSF10C, ISM1, TNF, HLA-DOB, HELZ2, MRTFB, DTX3L, G0S2, SEMA3C, APOBEC3A, GPATCH11, CCDC106, VCL, ZHX2, CALHM1, FPR2, FAM81A, PML, TNFSF10, CCL1, TBC1D4, FOXRED2, APOL3, MXI1, OAS1, CD274, PARP9, PLAAT4, RGS18, LGALS3BP, DENND5A, TGFBR2, CCL7, PPP3CA, LRRC3, GADD45B, NT5DC2, SDHAF3, LCNL1, LIMD2, CCDC88C, MCOLN2, BICDL1, TRAFD1, ATP1B2, IL15RA, SSX2IP

Column: 12943_2020_1301_MOESM8_ESM.xlsx-Fig_3E_TF-DEGs-Summary_52_transcriptional_factors_in_LPS-induced_DEGs_and_all_of_them_were_sensitive_to_THZ1; 12943_2020_1301_MOESM8_ESM.xlsx-Fig_3E_TF-DEGs-Unnamed_1; 12943_2020_1301_MOESM8_ESM.xlsx-Fig_3E_TF-DEGs-Unnamed_3
Genes (52): DHX58, ETS2, ASCL2, TRIM31, TCF4, DTX3L, ZBP1, NMI, STAT4, EIF2AK2, HIRA, PITX1, ETV7, IRF7, SKIL, SAMSN1, SP100, TRIM5, CEBPD, SSB, IFIT1, STAT2, STAT1, MEFV, IFIT3, PML, TRIM22, SP110, CIITA, BAZ1A, HIVEP2, ATF5, PARP10, PARP9, NFIX, IGFBP4, HESX1, MAFB, IRF1, BATF, IFIT2, BRIP1, PARP14, FGD2, ELF4, SAMD9L, PHACTR4, PNPT1, NR4A3, IFIH1, SAMD9, PHF11

Column: 12943_2020_1301_MOESM8_ESM.xlsx-Fig_4A_58_SE-associated_genes-Unnamed_4
Genes (29): AP5B1, PSMD1, P2RX7, CD44, GTF2I, DENND5A, FPR3, IL4I1, TAGAP, IL1RN, CSNK1D, ETV7, CXCL8, SRGAP2, TNIP1, SLC43A2, CCL2, ALCAM, HIVEP3, NFKBIL1, DDX60L, LYN, FGD2, IL1B, CSRNP1, TPM4, SLC43A3, CCL1, SLC1A2

Column: 12943_2020_1301_MOESM8_ESM.xlsx-Fig_4A_58_SE-associated_genes-Unnamed_6
Genes (44): TNIP1, NFKBIL1, IL1B, CSRNP1, SLC1A2, MX1, VAV3, CXCL8, ALCAM, P2RX7, CCL2, CCL3L1, ATF5, EDN2, NCF1, ARMC9, CD44, CSNK1D, BNIP5, SOD2, SLC43A3, TCIRG1, IL1RN, FGD2, DDX60L, NINJ1, IL4I1, PRAM1, STAT1, SLA, TYMP, SLC43A2, INHBA, AP5B1, MAFB, TNFSF14, HIVEP3, IKBKE, CCL1, FPR3, TPM4, APOBR, TAGAP, MYO1G

Column: 12943_2020_1301_MOESM8_ESM.xlsx-Fig_4A_58_SE-associated_genes-Unnamed_16
Genes (44): DDX60L, OVOL1, COXFA4L3, CD44, UNC93B1, SECTM1, CXCL8, TMEM106A, PARP10, DENND5A, P2RX7, MYO1G, FPR2, ARMC9, MAFB, ZC3H12A, NINJ1, SLC43A3, TNIP1, ALCAM, HIVEP3, HSH2D, MX2, INHBA, VAV3, ETV7, CD70, SLA, IL4I1, CCR5, TYMP, TAGAP, SLC43A2, FGD2, SLC1A2, BTG1, CSRNP1, IL1RN, LYN, TNF, IL27, ATF5, NCF1, SRGAP2

Column: 12943_2020_1301_MOESM8_ESM.xlsx-Fig_4G_STAT1_motif-Summary_genes_regulated_by_SEs_which_contain_STAT1_motifs
Genes (43): INHBA, IL1B, CXCL3, HIVEP3, STAT4, CXCL8, VAV3, SECTM1, FGD2, SLC43A3, SLC43A2, WTAP, CD44, IL1A, CCL4L1, TNIP1, SLC1A2, TMEM106A, CCL3L3, BTG1, IFI6, PARP10, NINJ1, MX2, DDX60L, ATF5, LYN, CCL8, MX1, P2RX7, SOD2, IL1RN, SLA, TNF, CCL1, TYMP, IL4I1, CCL2, CCR5, FPR2, CCL7, SRGAP2, STAT1
